Paper: PMC13688230
Gene lists read by software from the paper's tables and supplementary files (Rummagene). Names were converted to human gene symbols, whatever the organism studied; row order is not kept.

Column: CBF-44-e70327-s001.docx-0-Genes
Genes (8): FGF2, GAPDH, HMOX1, KDR, PIEZO1, PIEZO2, TRPA1, VEGFA
